Paper: PMC8235168
Gene lists read by software from the paper's tables and supplementary files (Rummagene). Names were converted to human gene symbols, whatever the organism studied; row order is not kept.

Column: ijms-22-06582.nxml--Name
Caption: (PFKL) genes, which are involved in the glucose metabolization, were downregulated by CLDN2 knockdown (**Table 3**)  List of genes upregulated or downregulated by CLDN2 knockdownPTOV1RFXANKRGL2RHBDD2RNASEH2ARNF123RTN4RL2S100A13SERINC2SIPA1SLC16A3SLC29A4SLX1ASPAG4SPNS1SRXN1SUMF1TBC1D16TCEB2TEX264TIMM13TMEM205TMEM219TMEM222TMEM8ATNFRSF12ATPI1TPRA1TRAF4TRAPPC5TSC22D4UQCRC1VPS28ZMYM3ZNF358ZNF428
Genes (7): SLC2A3, LDHA, SLC2A1, CLDN2, G6PD, HK1, PFKM
